Gene lists read by software from the paper's tables and supplementary files (Rummagene). Names were converted to human gene symbols, whatever the organism studied; row order is not kept.

Genes (7): GRIA1 GRIA2 GRIN1 GRIN2B IL4 IL6 TNF
Column: main.nxml-Table_1-Gene

Paper: PMC11909722
